Source: Rummagene, which extracts columns of genes from supplementary tables. Genes are given as human symbols even where the study used another organism, and not in the table's order.

Genes (18): MARCHF8 TMPRSS6 RBM38 KIT IKZF1 BCL11A SLC17A3 CITED2 RTBDN TFR2 CD164 HFE THRB TFRC MPP1 RCL1 FAM234A GCDH
Column: 12864_2015_1240_MOESM2_ESM.xlsx-Sheet1-Unnamed_13

Genes (17): NPRL3 TMPRSS6 TFRC FAM234A GCDH MPP1 MARCHF8 UBE2L3 CCND3 LUC7L HBA1 CIMAP1B TIMM23 RCL1 HFE DENND4A THRB
Column: 12864_2015_1240_MOESM2_ESM.xlsx-Sheet1-Unnamed_14

Paper: PMC4336704
